Paper: PMC6523355
Gene lists read by software from the paper's tables and supplementary files (Rummagene). Names were converted to human gene symbols, whatever the organism studied; row order is not kept.

Column: pharmaceutics-11-00186.nxml--Linker_Lenghts
Caption: secretory PLA2 are presented in Figure 7A,B for the water and lipid phases, respectively. **Table 1**  Binding free energies of PL-methotrexate prodrugs in bee venom vs. human PLA2 transition state from water or lipid (kcal/mol), as calculated by the thermodynamic cycle illustrated in Figure 2. All simulations had standard error of the mean (SE) in the range of 0.5–1.0 kcal/molBee Venom PLA2C2C3C4C5C6C7C8
Genes (6): C7, C5, C6, C3, C2, C4A
